Paper: PMC12510534
Gene lists read by software from the paper's tables and supplementary files (Rummagene). Names were converted to human gene symbols, whatever the organism studied; row order is not kept.

Column: pone.0332407.s001.xlsx-S1_Table-ABL1
Genes (37): ATM, BIRC3, ASXL2, CCND2, BRAF, ARID1A, ACTB, CASP8, ASXL1, BCORL1, BCOR, BRCC3, CBLB, CCND1, BCL2, ARID4B, AKT1, BTK, BCL6, CBL, CD58, BCL10, CALR, BTG1, CARD11, CCR7, CD28, BRINP3, ANKRD26, ACTG1, ARC, B2M, CCR4, ATG2B, BCL7A, BTG2, CCND3

Column: pone.0332407.s001.xlsx-S1_Table-CD70
Genes (37): DIS3, CSNK1A1, DNMT3B, CXCR5, CD79B, CDKN1A, CXCR4, CNOT3, DHX15, CSF3R, DNM2, CDKN2B, CEBPA, CDC25C, CHD8, DTX1, CKS1B, CHD2, DDX41, CTCF, DNMT3A, CDKN1B, DUSP2, CD79A, DDX3X, EGFR, CUX1, CDKN2C, DUSP22, CDKN2A, CRBN, EED, CIITA, CREBBP, CSF1R, CRLF2, EBF1

Column: pone.0332407.s001.xlsx-S1_Table-EGR1
Genes (37): EP300, GFI1, H1-2, ETNK1, FAS, FAT1, IGLL5, FGFR2, HLA-B, ETV6, FOXO1, IDH1, GATA2, GATA3, EGR2, H1-5, EPHA7, GNA13, FGFR3, ID3, FGFR1, HRAS, ETS1, GSKIP, HVCN1, FBXO11, FBXW7, GSTM1, H1-4, FOXP1, H1-3, EZH2, IDH2, FOXO3, GATA1, EPOR, FLT3

Column: pone.0332407.s001.xlsx-S1_Table-IKZF1
Genes (37): IL7R, MED12, KLHL14, ITPKB, KMT2C, IKZF2, IRF2BP2, MAFB, KMT2A, JAK2, KLF2, KDM6A, MAP3K1, MCL1, LMO2, MAF, JAK1, INO80, IL4R, KRAS, IRF8, LEF1, MAX, MAP3K14, MAP2K1, KMT2D, IRF4, IKZF3, MAPK1, LTB, INPP5D, KLHL6, KIT, MAP3K7, JUNB, MALT1, JAK3

Column: pone.0332407.s001.xlsx-S1_Table-MEF2B
Genes (37): NSD3, NFKB2, MS4A1, NT5C2, MPL, MTOR, NFE2, MYH11, NSD2, NF1, NRAS, PIK3CD, MYD88, PHF6, PIK3CA, NFKBIA, NR3C1, NUDT15, PIGA, PBX1, MGA, NOTCH2, MYB, PAX5, PIK3R1, PDGFRB, NOTCH1, NFKBIE, NFKB1, NPM1, NBN, OSBPL10, P2RY8, MSC, MFHAS1, MYC, PDGFRA

Column: pone.0332407.s001.xlsx-S1_Table-PIM1
Genes (37): PRKCD, PLCG1, PTK2B, RPS15, RARA, ROBO1, PRDM1, RBBP6, PLCG2, PTPN2, PIM2, PTEN, RPL10, PRPF8, PRPS1, RB1, PRKCB, PML, PPM1D, POLG, POU2AF1, RHOH, POT1, POU2F2, PRDM9, PRKD2, RAD21, PTPN1, PSMB5, PTPN11, ROBO2, PWWP3A, RIT1, PRKN, RELN, RHOA, PTPRD

Column: pone.0332407.s001.xlsx-S1_Table-RRAGC
Genes (37): SHKBP1, SLC22A1, SGK1, RUNX1, RRAS, SP140, SAMD9L, SRSF2, STAT3, SUZ12, SLCO1B1, SPEN, SPI1, SLC29A1, SLCO1A2, STAG2, SMC3, STAT2, SH2B3, SF3A1, SETBP1, SETD2, SAMD9, SF3B1, SAMHD1, SMAD4, STAT6, SOX11, SYK, SRP72, S1PR2, SF1, SMC1A, SPIB, SOCS1, STAT1, STAT5B

Column: pone.0332407.s001.xlsx-S1_Table-TAL1
Genes (35): TP63, TNFSF14, ZMYM3, ZFP36L1, XPO1, TET2, TPMT, VAV1, TERT, TRAF2, TP53, TP73, TNFRSF1B, TNFRSF14, TET3, CDC50A, TRAF3, TMSB4X, ZNF384, UBE2A, XBP1, USP7, U2AF1, TBL1XR1, ZAP70, U2AF2, ZEB1, TENT5C, ZBTB7A, TYK2, WT1, TCF3, TNFAIP3, VPREB1, ZRSR2

Column: pone.0332407.s003.xlsx-S3_Table-Gene
Genes (20): JAK2, NPM1, NUP98, STIL, ABL1, RUNX1, HLF, TCF3, BCR, PDGFRB, MEF2D, FUS, NUP214, RARA, KMT2A, CBFB, ETV6, MYH11, MLLT3, PICALM
